Paper: PMC7933339
Source: Rummagene, which extracts columns of genes from supplementary tables. Genes are given as human symbols even where the study used another organism, and not in the table's order.

Column: 41598_2021_Article_84589.nxml--Sample
Caption: The fingerprints of **3**  The evaluation results obtained from ALQFM of 32 batches of P. notoginseng samplesSmS1S2S3S4S5S6S7S8S9S10S11S12S13S14S15S16S17S18S19S20S21S22S23S24S25S26S27S28S29S30S31S32
Genes (19): RPS25 RPS26 HTR1E FAU RPS28 RPS18 RPS16 RPS20 RPS5 RPS15 RPS17 RPS21 RPS27 RPS24 RPS23 RPS29 RPS19 PSMD1 RPS13
